Paper: PMC8895915
Gene lists read by software from the paper's tables and supplementary files (Rummagene). Names were converted to human gene symbols, whatever the organism studied; row order is not kept.

Column: 13287_2022_Article_2767.nxml--Gene
Caption: values of glyceraldehyde 3-phosphate dehydrogenase (GAPDH). The primers were synthesized by Sangon Biotech (Table **1**)  List of primer sequencesCOL1ALPRUNX2BSPCDKN1CFGF7SOD2CRISPLD2TRIB3SOCS1SLC20A1EGR3GAPDH
Genes (11): SLC20A1 EGR3 FGF7 CRISPLD2 GAPDH TRIB3 RUNX2 SOCS1 CDKN1C IBSP SOD2
